Paper: PMC9618575
Gene lists read by software from the paper's tables and supplementary files (Rummagene). Names were converted to human gene symbols, whatever the organism studied; row order is not kept.

Column: 42003_2022_4123_MOESM4_ESM.xlsx-proteinGroups_AF4_PeaksCombined-GN
Caption: a, b Principal component analysis and hierarchal clustering (also in Fig. S**1**)  Supplementary Data 1
Genes (1792): A2M, A2ML1, AARS1, ABCC1, ABCC4, ABCE1, ABCF1, ABI1, ABI2, ACAA2, ACACA, ACADVL, ACAT1, ACAT2, ACBD3, ACLY, ACO2, ACOT7, ACP1, ACSL3, ACSL4, ACTB, ACTBL2, ACTC1, ACTG1, ACTN1, ACTN4, ACTR10, ACTR1A, ACTR2, ACTR3, ADAM10, ADAM9, ADAR, ADD1, ADD3, ADH5, ADI1, ADK, ADPRS, ADRM1, ADSL, ADSS2, AFAP1, AFDN, AGRN, AHCY, AHCYL1, AHNAK, AIDA, AIMP1, AIMP2, AIP, AK2, AKAP11, AKAP12, AKAP9, AKR1A1, AKR1B1, AKR7A2, ALAD, ALB, ALCAM, ALDH16A1, ALDH7A1, ALDH9A1, ALDOA, ALDOC, ALYREF, AMOTL2, AMY1A, ANAPC7, ANK1, ANKFY1, ANKHD1, ANKRD13A, ANLN, ANO6, ANP32B, ANTXR2, ANTXRL, ANXA1, ANXA11, ANXA2, ANXA3, ANXA4, ANXA5, ANXA6, ANXA7, AP1B1, AP1G1, AP1M1, AP2A1, AP2B1, AP2M1, AP3B1, AP3D1, AP3S1, APEH, APEX1, API5, APMAP, APOA1, APOL2, APP, APPL1, APRT, ARCN1, ARF1, ARF4, ARF5, ARF6, ARG1, ARHGAP29, ARHGDIA, ARHGDIB, ARHGEF1, ARHGEF2, ARHGEF7, ARL15, ARL2, ARL3, ARL6IP5, ARL8B, ARPC1A, ARPC1B, ARPC2, ARPC3, ARPC4, ARPC5, ARRDC1, ASAP1, ASL, ATG3, ATG4B, ATIC, ATL3, ATP11C, ATP1A1, ATP1B1, ATP1B3, ATP2A2, ATP2B1, ATP2B4, ATP2C1, ATP5F1A, ATP5F1B, ATP6V1A, ATP6V1B2, ATP6V1E1, ATP6V1G1, ATP6V1H, ATXN2, ATXN2L, AXL, AZGP1, B2M, BAG3, BANF1, BASP1, BAZ1B, BCAM, BCAP31, BCAS2, BICD2, BIN1, BLM, BLMH, BLVRB, BSG, BST1, BST2, BTF3, BTN2A1, BUB3, BUD31, C1QBP, C2CD5, C3, CACNA2D1, CACYBP, CAD, CALD1, CALM3, CALML3, CALML4, CALML5, CALR, CALU, CAMK2D, CAND1, CANX, CAP1, CAP2, CAPN1, CAPN2, CAPN5, CAPNS1, CAPRIN1, CAPZA1, CAPZA2, CAPZB, CARHSP1, CARS1, CASK, CASP14, CASP5, CAST, CAT, CAV1, CAVIN1, CAVIN2, CBFB, CBR1, CBR3, CBX3, CBX5, CC2D1A, CCAR1, CCAR2, CCBE1, CCDC197, CCDC22, CCDC88A, CCN1, CCNB1, CCT2, CCT3, CCT4, CCT5, CCT6A, CCT7, CCT8, CD276, CD44, CD46, CD47, CD59, CD63, CD81, CD82, CD9, CD99, CDC37, CDC42, CDC42EP4, CDC50A, CDC5L, CDCP1, CDH13, CDH2, CDK1, CDK4, CDKN2A, CDSN, CDV3, CENPF, CEP112, CEP55, CEP70, CFAP54, CFL1, CFL2, CHD3, CHD4, CHLSN, CHMP1B, CHMP2A, CHMP4B, CHMP5, CHMP6, CHORDC1, CHP1, CHTOP, CIT, CKAP4, CKAP5, CKB, CLASP1, CLIC1, CLIC4, CLIP1, CLNS1A, CLSTN1, CLTA, CLTB, CLTC, CLU, CLUH, CMAS, CMPK1, CMTM6, CNBP, CNDP2, CNN2, CNN3, CNNM3, CNOT12, CNP, COL12A1, COL18A1, COL1A1, COL3A1, COL4A2, COL6A1, COL6A2, COL6A3, COPA, COPB1, COPB2, COPE, COPG1, COPG2, COPS3, COPS4, COPS6, COPS8, COPZ1, CORO1B, CORO1C, COTL1, CPA4, CPNE1, CPNE2, CPNE3, CPS1, CPSF1, CPSF7, CRIP2, CRKL, CRNKL1, CRNN, CROCC, CRYZ, CS, CSDE1, CSE1L, CSNK2A3, CSPG4, CSRP1, CSRP2, CST2, CSTA, CSTB, CSTF2, CTBP1, CTBP2, CTCF, CTNNA1, CTNNB1, CTNND1, CTPS1, CTSB, CTSC, CTSD, CTSV, CTTN, CUL1, CUL3, CUL4A, CUL4B, CXADR, CYB5A, CYB5R3, CYCS, CYFIP1, CYP51A1, CYRIB, CYSTM1, DAB2, DAD1, DAG1, DARS1, DAZAP1, DBI, DBN1, DBNL, DCD, DCTN1, DCTN2, DCTN3, DCTN4, DDAH1, DDAH2, DDB1, DDOST, DDX1, DDX17, DDX19A, DDX21, DDX23, DDX39B, DDX3X, DDX42, DDX46, DDX5, DDX50, DDX6, DEFA3, DEK, DENND4A, DENND4C, DENR, DERA, DHCR24, DHFR, DHX15, DHX9, DIAPH1, DIP2B, DIS3, DKC1, DLD, DLG1, DNAH7, DNAH8, DNAJA1, DNAJA2, DNAJB1, DNAJC13, DNAJC5, DNAJC7, DNM1L, DNM2, DNMT1, DNPEP, DOCK10, DOCK2, DOCK7, DOCK9, DPF2, DPP3, DPYSL2, DPYSL3, DRG1, DSC1, DSC3, DSG1, DSTN, DTD1, DTYMK, DUSP3, DUT, DYNC1H1, DYNC1I2, DYNC1LI1, DYNC1LI2, DYNC2H1, DYNLL1, DYNLRB1, DYSF, EBNA1BP2, ECE1, ECHS1, ECM1, ECPAS, EDF1, EDIL3, EEA1, EEF1B2, EEF1D, EEF1E1, EEF1G, EEF2, EFHD2, EFL1, EFTUD2, EGFR, EHBP1L1, EHD1, EHD2, EHD4, EIF1, EIF1AX, EIF2A, EIF2AK2, EIF2B1, EIF2S1, EIF2S2, EIF2S3, EIF3A, EIF3B, EIF3C, EIF3D, EIF3E, EIF3F, EIF3G, EIF3I, EIF3J, EIF3K, EIF3L, EIF3M, EIF4A1, EIF4A2, EIF4A3, EIF4E, EIF4G1, EIF4G2, EIF4H, EIF5, EIF5A, EIF5B, EIF6, ELAVL1, ELAVL3, ELMO2, ELOC, ELP1, EML3, EML4, EMP3, ENDOD1, ENG, ENO1, ENO2, EPB41L1, EPB41L2, EPB41L5, EPHA2, EPHB2, EPHB4, EPRS1, EPS15, EPS8, ERBIN, ERC1, ERH, ERLIN1, ERO1A, ERP29, ERP44, ESCO1, ESYT1, ESYT2, ETF1, ETFA, ETHE1, EVA1A, EWSR1, EXOC4, EXOC6B, EXOC7, EXOSC6, EXPH5, EZH1, EZR, F11R, F3, FABP5, FAF1, FAM114A1, FAM120A, FARP1, FARSA, FARSB, FASN, FBL, FBLN2, FBN1, FBXL20, FDPS, FEN1, FERMT2, FGA, FGB, FGG, FH, FHL1, FHL2, FIBP, FILIP1L, FKBP15, FKBP1A, FKBP3, FKBP4, FKBP5, FLG2, FLII, FLNA, FLNB, FLNC, FLOT1, FLOT2, FMNL3, FMR1, FN1, FN3KRP, FRMD6, FRYL, FSCN1, FSTL1, FTH1, FUBP1, FUS, FXR1, FXR2, G3BP1, G3BP2, G6PD, GALK1, GANAB, GAPDH, GAPVD1, GAR1, GARS1, GART, GATAD2B, GATM, GBE1, GBF1, GBP1, GCLM, GCN1, GDI1, GDI2, GEMIN4, GEMIN5, GFPT1, GGCT, GIPC1, GIT1, GJA1, GLIPR2, GLO1, GLRX3, GLTP, GLUD1, GMFB, GMPPA, GMPS, GNA11, GNA13, GNAI1, GNAI2, GNAI3, GNAO1, GNAQ, GNAS, GNB1, GNB2, GNB4, GNG10, GNG12, GNG2, GNG5, GNL1, GNPDA1, GOLGA3, GOLGA6L7, GOLGA7, GOLGB1, GOLPH3, GOT1, GOT2, GPC1, GPHN, GPI, GPRC5A, GPRC5B, GPS1, GRB2, GREM1, GRHPR, GSDMA, GSDME, GSK3B, GSN, GSPT1, GSR, GSS, GSTP1, GTF2I, GTPBP4, GYG1, GYS1, H1-0, H1-10, H1-2, H1-4, H1-5, H2AC14, H2AZ2, H2BC13, H2BC26, H3C1, H4C1, HADHA, HAL, HARS1, HAT1, HBB, HBS1L, HCFC1, HDAC2, HDGF, HDLBP, HEBP1, HECTD3, HECTD4, HERC1, HERC2, HERC4, HFE, HGS, HIF1AN, HINT1, HIP1, HK1, HLA-A, HLA-B, HLA-C, HM13, HMGB1, HMGCS1, HMOX1, HNRNPA0, HNRNPA1, HNRNPA2B1, HNRNPA3, HNRNPAB, HNRNPC, HNRNPD, HNRNPDL, HNRNPF, HNRNPH1, HNRNPH2, HNRNPH3, HNRNPK, HNRNPL, HNRNPM, HNRNPR, HNRNPU, HNRNPUL1, HNRNPUL2, HOOK3, HP, HP1BP3, HPRT1, HRAS, HRNR, HSD17B10, HSD17B4, HSDL2, HSP90AA1, HSP90AB1, HSP90B1, HSPA1B, HSPA4, HSPA5, HSPA6, HSPA8, HSPA9, HSPB1, HSPD1, HSPE1, HSPG2, HSPH1, HUWE1, HYOU1, IARS1, ICAM1, IDH1, IDI1, IFI16, IGF2BP2, IGFBP7, IGSF8, IKBKB, IKBKG, IL36G, ILF2, ILF3, ILK, IMMT, IMPDH2, INF2, INTS10, IPO4, IPO5, IPO7, IPO8, IPO9, IQCN, IQGAP1, IQGAP3, IST1, ITCH, ITGA2, ITGA3, ITGA5, ITGA6, ITGAV, ITGB1, ITGB3, ITGB4, ITSN1, JAK1, JAKMIP1, JCHAIN, JUN, JUP, KALRN, KANK2, KARS1, KCTD10, KHDRBS1, KHSRP, KIF11, KIF14, KIF20A, KIF23, KIF3A, KIF4A, KIF5B, KIF5C, KIFBP, KIRREL1, KLC1, KLC2, KLK7, KPLCE, KPNA2, KPNA3, KPNA6, KPNB1, KPRP, KRAS, KTN1, L1CAM, LAMA5, LAMB1, LAMC1, LAMP1, LAMTOR1, LANCL1, LAP3, LARP1, LARP4, LARP7, LARS1, LASP1, LDHA, LDHB, LEFTY2, LGALS1, LGALS3BP, LGALS7, LGALS8, LIG1, LIMS1, LIN7C, LLGL1, LLGL2, LMAN2, LMNA, LMNB1, LMNB2, LORICRIN, LOXL2, LPP, LRP1, LRPPRC, LRRC1, LRRC47, LRRC57, LRRC59, LRRC8A, LRRFIP1, LRRFIP2, LTA4H, LTF, LUC7L2, LUC7L3, LYAR, LYN, LYPD3, LYZ, M6PR, MAB21L1, MACF1, MACROH2A1, MAD1L1, MAGED2, MAGOHB, MAP1B, MAP2K1, MAP4, MAP4K4, MAP7D1, MAPK1, MAPK3, MAPRE1, MAPRE2, MARCKS, MARCKSL1, MARS1, MAT2A, MAT2B, MATR3, MBOAT7, MCM2, MCM3, MCM4, MCM5, MCM6, MCM7, MDH1, MDH2, MELTF, METAP2, MFGE8, MIEN1, MIF, MINK1, MME, MMP1, MMP24OS, MOB1A, MOB4, MOV10, MOXD1, MPP1, MPRIP, MPZL1, MRE11, MRGBP, MRTO4, MSH2, MSH6, MSN, MTA2, MTHFD1, MTPN, MTREX, MVK, MVP, MXRA7, MYH10, MYH6, MYH9, MYL12A, MYL6, MYLK, MYO10, MYO18A, MYO1B, MYO1C, MYO1D, MYO3A, MYO6, MYO9B, MYOF, NAA15, NACA, NAGK, NAMPT, NANS, NAP1L1, NAP1L4, NAPA, NAPG, NARS1, NASP, NAV3, NCAM1, NCAPD2, NCAPG, NCAPH, NCAPH2, NCBP1, NCCRP1, NCKAP1, NDRG3, NEDD4, NEMF, NEXN, NFKBIE, NHERF1, NHERF2, NIBAN1, NIBAN2, NID1, NME2, NMT1, NONO, NOP2, NOP56, NOP58, NOTCH2, NPEPPS, NPLOC4, NPM1, NPTN, NQO1, NRBP1, NRP1, NSF, NSFL1C, NSUN2, NT5E, NTMT1, NUBP1, NUCB2, NUCLEOLIN, NUDC, NUDCD2, NUMA1, NUP93, NXF1, ODF2, OGA, OGFR, OLA1, OPA1, OPTN, OSBP, OTUB1, OTULIN, OVCH1, OXCT1, P4HA2, P4HB, PA2G4, PABPC1, PABPN1, PACSIN2, PACSIN3, PAFAH1B1, PAFAH1B3, PAICS, PAK2, PALM2AKAP2, PANK2, PAPSS1, PAPSS2, PARK7, PARP1, PARP4, PARVA, PAWR, PCBP1, PCBP2, PCDHB12, PCDHGA7, PCMT1, PCNA, PCNP, PDAP1, PDCD5, PDCD6, PDCD6IP, PDE4DIP, PDE9A, PDGFRB, PDIA3, PDIA4, PDIA6, PDLIM1, PDLIM5, PDLIM7, PDS5A, PEBP1, PEG10, PEPD, PFAS, PFDN2, PFKL, PFKM, PFKP, PFN1, PFN2, PGAM1, PGD, PGK1, PGLS, PGM1, PGM2, PGM3, PGP, PGRMC2, PHACTR4, PHB1, PHB2, PHF5A, PHF6, PHGDH, PI4K2A, PI4KA, PICALM, PIGR, PIK3R4, PIN1, PIP, PIP4K2A, PITPNB, PKM, PKN2, PKP2, PLAA, PLAUR, PLBD1, PLCB3, PLCG1, PLEC, PLEKHA5, PLEKHO2, PLIN3, PLP2, PLS3, PLSCR1, PLSCR3, PLXNA1, PLXNB2, PNKP, PNMA2, PNP, PODXL, POF1B, POLA1, POLR1C, POLR2A, POLR2B, POLR2C, POLR2H, PPA1, PPIA, PPIB, PPIL4, PPL, PPM1B, PPM1G, PPM1H, PPME1, PPP1CA, PPP1CB, PPP1CC, PPP1R12A, PPP1R7, PPP2CA, PPP2R1A, PPP2R1B, PPP2R2A, PPP2R5E, PPP3CA, PPP5C, PPP6R3, PRDX1, PRDX2, PRDX5, PRDX6, PREP, PRIM2, PRKAA1, PRKACB, PRKAR1A, PRKAR2A, PRKCA, PRKCD, PRKCSH, PRKDC, PRMT1, PRPF19, PRPF31, PRPF4, PRPF6, PRPF8, PRPS1, PRPS2, PRPSAP1, PRSS1, PRSS23, PRSS3, PSAP, PSAT1, PSEN1, PSIP1, PSMA1, PSMA2, PSMA3, PSMA4, PSMA5, PSMA6, PSMA7, PSMB1, PSMB2, PSMB3, PSMB4, PSMB5, PSMB6, PSMB7, PSMB8, PSMB9, PSMC1, PSMC2, PSMC3, PSMC4, PSMC5, PSMC6, PSMD1, PSMD10, PSMD11, PSMD12, PSMD13, PSMD14, PSMD2, PSMD3, PSMD4, PSMD5, PSMD6, PSMD7, PSMD8, PSMD9, PSME1, PSME2, PSME3, PSMF1, PSPC1, PTBP1, PTGES3, PTGR1, PTK7, PTPN12, PTPRA, PTPRS, PTX3, PUF60, PURA, PXDN, PXN, PYGB, PYGL, QARS1, QDPR, QSOX1, RAB10, RAB11B, RAB11FIP5, RAB12, RAB13, RAB14, RAB18, RAB1A, RAB1B, RAB21, RAB22A, RAB23, RAB2A, RAB32, RAB34, RAB35, RAB3B, RAB5A, RAB5B, RAB5C, RAB6A, RAB7A, RAB8A, RAB8B, RAB9A, RABEP2, RABGAP1, RAC1, RACGAP1, RACK1, RAD21, RAD23B, RAD50, RAI14, RALA, RALB, RALY, RAN, RANBP1, RANBP2, RANBP9, RANGAP1, RAP1A, RAP1B, RAP1GDS1, RAP2B, RARS1, RASA1, RASSF2, RB1, RBBP4, RBBP7, RBM14, RBM39, RBM8A, RBMX, RBX1, RCC1, RCC2, RDX, RECQL, REEP5, RELA, RFC2, RFC3, RFC4, RFTN1, RHEB, RHOA, RHOB, RHOG, RIC8A, RICTOR, RIMOC1, RIPK1, RND3, RNF17, RNF20, RNF213, RNH1, RNPEP, ROCK1, ROCK2, RP2, RPA1, RPL10, RPL10A, RPL11, RPL12, RPL13, RPL13A, RPL14, RPL15, RPL17, RPL18, RPL18A, RPL19, RPL21, RPL22, RPL23, RPL23A, RPL24, RPL26, RPL27, RPL27A, RPL28, RPL29, RPL3, RPL30, RPL31, RPL32, RPL34, RPL35, RPL35A, RPL36, RPL36AL, RPL37A, RPL38, RPL4, RPL5, RPL6, RPL7, RPL7A, RPL8, RPL9, RPLP0, RPLP1, RPLP2, RPN1, RPN2, RPRD1B, RPS10, RPS11, RPS12, RPS13, RPS14, RPS15, RPS15A, RPS16, RPS17, RPS18, RPS19, RPS2, RPS20, RPS21, RPS23, RPS24, RPS25, RPS26, RPS27, RPS27A, RPS27L, RPS3, RPS3A, RPS4X, RPS5, RPS6, RPS6KA3, RPS7, RPS8, RPS9, RPSA, RRAS, RRAS2, RRBP1, RSL1D1, RSRC2, RSU1, RTCB, RTN3, RTN4, RUVBL1, RUVBL2, S100A10, S100A11, S100A13, S100A14, S100A16, S100A2, S100A6, S100A7, S100A8, S100A9, SAFB, SAMD9, SAMHD1, SAR1B, SARM1, SARS1, SART1, SART3, SBSN, SCAMP1, SCAMP2, SCAMP3, SCAMP4, SCARB2, SCRN1, SCYL1, SDC4, SDCBP, SDHA, SEC13, SEC22B, SEC23A, SEC31A, SEPTIN11, SEPTIN2, SEPTIN7, SEPTIN8, SEPTIN9, SERBP1, SERINC1, SERPINA1, SERPINB12, SERPINB3, SERPINB6, SERPINE1, SERPINH1, SESN2, SET, SF1, SF3A1, SF3A3, SF3B1, SF3B2, SF3B3, SF3B6, SFN, SFPQ, SFRP1, SGTA, SH2D4A, SH3BGRL3, SH3BP4, SH3GL1, SHMT1, SHMT2, SKIC8, SKP1, SLC12A2, SLC16A1, SLC16A3, SLC1A4, SLC1A5, SLC25A6, SLC29A1, SLC2A1, SLC30A1, SLC31A1, SLC38A2, SLC39A14, SLC3A2, SLC44A1, SLC44A2, SLC5A3, SLC7A1, SLC7A11, SLC7A5, SLIT2, SLK, SLPI, SLURP1, SMARCA4, SMARCA5, SMARCB1, SMARCC1, SMARCC2, SMARCE1, SMC1A, SMC2, SMC3, SMC4, SMCHD1, SMS, SNAP23, SND1, SNRNP200, SNRNP70, SNRPA, SNRPB, SNRPD1, SNRPD2, SNRPD3, SNRPE, SNRPF, SNRPG, SNTB2, SNX1, SNX12, SNX2, SNX3, SNX4, SNX5, SNX6, SNX9, SOD1, SORBS1, SPAG5, SPAG9, SPARC, SPART, SPATS2, SPATS2L, SPECC1L, SPRR1A, SPRR2E, SPTAN1, SPTBN1, SQSTM1, SRC, SRGAP2, SRGN, SRI, SRM, SRP14, SRP19, SRP54, SRP68, SRP72, SRP9, SRPK1, SRPK2, SRRT, SRSF1, SRSF11, SRSF2, SRSF3, SRSF6, SRSF7, SSB, SSBP1, SSRP1, ST13, STAM2, STAT1, STAT3, STAU1, STIP1, STK10, STK24, STMN1, STOM, STRAP, STUB1, STX2, STX3, STX4, STX7, STXBP1, STXBP2, STXBP3, SUB1, SUGT1, SUMO1, SUMO2, SUPT16H, SUPT5H, SURF4, SYNCRIP, SYNGR1, SYPL1, TAB1, TAGLN, TAGLN2, TALDO1, TANK, TAOK1, TAOK3, TARDBP, TARS1, TAX1BP3, TBC1D10A, TBC1D15, TBC1D24, TBCA, TBCB, TBCD, TCEA2, TCERG1, TCP1, TENM3, TF, TFG, TFPI, TFRC, TGFB1I1, TGFBI, TGM1, TGM3, THBS1, THBS2, THOP1, TJP1, TJP2, TK1, TKT, TLN1, TM9SF2, TMC7, TMED10, TMED2, TMED7, TMED9, TMEM154, TMOD3, TMPO, TMSB10, TMSB4X, TNC, TNFRSF10B, TNFSF4, TNPO1, TNPO3, TOMM22, TOMM34, TOP1, TOP2A, TOR1AIP1, TP53, TP53BP1, TPD52L2, TPI1, TPM1, TPM2, TPM3, TPM4, TPP2, TPT1, TRA2B, TRIM25, TRIM28, TRIM56, TRIO, TRIOBP, TRIP12, TRIP13, TRIP6, TSG101, TSLIG3A, TSLIG3B, TSPAN14, TSPAN15, TSPAN5, TSPAN6, TSPAN9, TTN, TTYH3, TUBA1B, TUBA1C, TUBB, TUBB2A, TUBB3, TUBB4A, TUBB4B, TUBB6, TUBB8, TUBG2, TUBGCP2, TUBGCP3, TUFM, TWF1, TWF2, TXN, TXNDC17, TXNDC5, TXNL1, TXNRD1, TYMS, U2AF1, U2AF2, UACA, UAP1, UBA1, UBA2, UBA6, UBE2M, UBE2N, UBE2S, UBE2V1, UBE2Z, UBE3C, UBR4, UCHL1, UCHL3, UFD1, UGDH, UGP2, UHRF1, UMPS, UNC45A, UPF1, UROD, USO1, USP14, USP39, USP5, USP7, USP9X, UTRN, VAMP3, VAMP5, VAPA, VAPB, VARS1, VASP, VAT1, VAT1L, VBP1, VCAN, VCL, VCP, VDAC1, VDAC2, VPS26A, VPS28, VPS35, VPS4B, VPS51, VRK1, VSIG8, VTA1, VTN, WARS1, WASF2, WDFY1, WDHD1, WDR1, WDR19, WDR44, WDR77, WDR82, WNK1, WNT5B, XPO1, XPO7, XPOT, XRCC5, XRCC6, YARS1, YBX1, YES1, YKT6, YTHDC2, YTHDF2, YWHAB, YWHAE, YWHAG, YWHAH, YWHAQ, YWHAZ, ZC3HAV1, ZDHHC20, ZDHHC5, ZFP91, ZFR, ZW10, ZYX

Column: 42003_2022_4123_MOESM4_ESM.xlsx-proteinGroups_AF4_SeparatePeaks-GN
Caption: a, b Principal component analysis and hierarchal clustering (also in Fig. S**1**)  Supplementary Data 1
Genes (1804): A2M, AARS1, ABCC1, ABCC4, ABCE1, ABCF1, ABI1, ABI2, ACAA2, ACACA, ACADVL, ACAT1, ACAT2, ACBD3, ACLY, ACO2, ACOT7, ACP1, ACSL3, ACSL4, ACTB, ACTBL2, ACTC1, ACTG1, ACTN1, ACTN4, ACTR10, ACTR1A, ACTR2, ACTR3, ADAM10, ADAM9, ADAR, ADD1, ADD3, ADH5, ADI1, ADK, ADPRS, ADRM1, ADSL, ADSS2, AFAP1, AFDN, AGRN, AHCY, AHCYL1, AHNAK, AIDA, AIMP1, AIMP2, AK2, AKAP11, AKAP12, AKAP9, AKR1A1, AKR1B1, AKR7A2, ALAD, ALB, ALCAM, ALDH16A1, ALDH7A1, ALDH9A1, ALDOA, ALDOC, ALYREF, AMOTL2, AMY1A, ANAPC7, ANK1, ANKFY1, ANKHD1, ANKRD13A, ANKRD26, ANLN, ANO6, ANP32B, ANTXR2, ANXA1, ANXA11, ANXA2, ANXA3, ANXA4, ANXA5, ANXA6, ANXA7, AP1B1, AP1G1, AP1M1, AP2A1, AP2B1, AP2M1, AP3B1, AP3D1, AP3S1, APEH, APEX1, API5, APMAP, APOA1, APOL2, APP, APPL2, APRT, ARCN1, ARF1, ARF4, ARF5, ARF6, ARG1, ARHGAP29, ARHGDIA, ARHGDIB, ARHGEF1, ARHGEF2, ARHGEF7, ARID2, ARL15, ARL2, ARL6IP5, ARL8B, ARPC1A, ARPC1B, ARPC2, ARPC3, ARPC4, ARPC5, ARRDC1, ASL, ASNS, ATG3, ATG4B, ATIC, ATL3, ATP11C, ATP1A1, ATP1B1, ATP1B3, ATP2A2, ATP2B1, ATP2B4, ATP2C1, ATP5F1A, ATP5F1B, ATP6V0A1, ATP6V1A, ATP6V1B2, ATP6V1E1, ATP6V1G1, ATP6V1H, ATXN2, ATXN2L, AXL, AZGP1, B2M, BAG2, BAG3, BANF1, BASP1, BAZ1B, BCAM, BCAP31, BCAS2, BIN1, BLM, BLMH, BLVRB, BSG, BST1, BST2, BTN2A1, BUB3, BUD31, BYSL, C16orf78, C1QBP, C2CD5, C3, C4A, CACNA2D1, CACYBP, CAD, CALD1, CALM3, CALML3, CALML4, CALML5, CALR, CALU, CAMK2D, CAND1, CANX, CAP1, CAP2, CAPN1, CAPN2, CAPN5, CAPNS1, CAPRIN1, CAPZA1, CAPZA2, CAPZB, CARHSP1, CARS1, CASK, CASP14, CASP5, CAST, CAT, CAV1, CAVIN1, CAVIN2, CBFB, CBR1, CBR3, CBX3, CBX5, CC2D1A, CCAR1, CCAR2, CCBE1, CCDC197, CCDC22, CCDC88A, CCN1, CCNB1, CCT2, CCT3, CCT4, CCT5, CCT6A, CCT7, CCT8, CD276, CD44, CD46, CD47, CD59, CD63, CD81, CD82, CD9, CD99, CDC37, CDC42, CDC42EP4, CDC50A, CDC5L, CDCP1, CDH13, CDH2, CDK1, CDK4, CDKN2A, CDSN, CENPF, CEP55, CEP70, CFAP54, CFL1, CFL2, CHD3, CHD4, CHLSN, CHMP1B, CHMP2A, CHMP4B, CHMP5, CHMP6, CHORDC1, CHP1, CHTOP, CIT, CKAP4, CKAP5, CKB, CLASP1, CLIC1, CLIC4, CLIP1, CLNS1A, CLSTN1, CLTA, CLTB, CLTC, CLU, CLUH, CLUL1, CMAS, CMPK1, CMTM6, CNBP, CNDP2, CNN2, CNN3, CNNM3, CNOT12, CNP, CNPY2, COL12A1, COL18A1, COL1A1, COL3A1, COL4A2, COL6A1, COL6A2, COL6A3, COPA, COPB1, COPB2, COPE, COPG1, COPG2, COPS2, COPS3, COPS4, COPS6, COPS8, COPZ1, CORO1B, CORO1C, COTL1, CPA4, CPNE1, CPNE2, CPNE3, CPS1, CPSF1, CRIP2, CRKL, CRNKL1, CRNN, CROCC, CRYZ, CS, CSDE1, CSE1L, CSNK2A3, CSPG4, CSRP1, CSRP2, CST2, CSTA, CSTB, CSTF2, CTBP1, CTBP2, CTCF, CTNNA1, CTNNB1, CTNND1, CTPS1, CTSB, CTSC, CTSD, CTSV, CTTN, CUL1, CUL3, CUL4A, CUL4B, CXADR, CYB5A, CYB5R3, CYCS, CYFIP1, CYP51A1, CYRIB, CYSTM1, DAB2, DAD1, DAG1, DARS1, DAZAP1, DBI, DBN1, DBNL, DCD, DCTN1, DCTN2, DCTN3, DCTN4, DDAH1, DDAH2, DDB1, DDOST, DDX1, DDX17, DDX19A, DDX21, DDX23, DDX39B, DDX3X, DDX46, DDX47, DDX5, DDX50, DDX6, DEFA3, DEK, DENND4A, DENND4C, DENR, DERA, DHCR24, DHFR, DHX15, DHX9, DIAPH1, DIP2B, DIS3, DKC1, DLD, DLG1, DNAH7, DNAJA1, DNAJA2, DNAJB1, DNAJB4, DNAJC13, DNAJC21, DNAJC5, DNAJC7, DNM1L, DNM2, DNMBP, DNMT1, DNPEP, DOCK10, DOCK7, DOCK9, DPF2, DPP3, DPYSL2, DPYSL3, DRG1, DSC1, DSC3, DSG1, DSTN, DTD1, DTYMK, DUSP3, DUT, DYNC1H1, DYNC1I2, DYNC1LI1, DYNC1LI2, DYNC2H1, DYNLL1, DYNLRB1, DYSF, EBNA1BP2, ECE1, ECHS1, ECM1, ECPAS, EDF1, EDIL3, EEA1, EEF1B2, EEF1D, EEF1E1, EEF1G, EEF2, EFCAB5, EFHD2, EFL1, EFTUD2, EGFR, EHBP1L1, EHD1, EHD2, EHD4, EIF1, EIF1AX, EIF2A, EIF2AK2, EIF2S1, EIF2S2, EIF2S3, EIF3A, EIF3B, EIF3C, EIF3D, EIF3E, EIF3F, EIF3G, EIF3I, EIF3J, EIF3K, EIF3L, EIF3M, EIF4A1, EIF4A2, EIF4A3, EIF4E, EIF4G1, EIF4G2, EIF4G3, EIF4H, EIF5, EIF5A, EIF5B, EIF6, ELAVL1, ELAVL3, ELMO2, ELOC, ELP1, EML3, EML4, EMP3, ENDOD1, ENG, ENO1, ENO2, EPB41L1, EPB41L2, EPB41L5, EPHA2, EPHB2, EPHB4, EPRS1, EPS15, EPS8, ERBIN, ERC1, ERCC6L2, ERH, ERLIN1, ERO1A, ERP29, ERP44, ESYT1, ESYT2, ETF1, ETFA, ETHE1, EVA1A, EWSR1, EXOC4, EXOC6B, EXOC7, EXOSC6, EXPH5, EZH1, EZR, F11R, F3, FABP5, FAF1, FAM114A1, FAM120A, FARP1, FARSA, FARSB, FASN, FBL, FBLN2, FBN1, FBXL20, FDPS, FEN1, FERMT2, FGA, FGB, FGG, FH, FHL1, FHL2, FIBP, FILIP1L, FKBP15, FKBP1A, FKBP3, FKBP4, FKBP5, FLG2, FLII, FLNA, FLNB, FLNC, FLOT1, FLOT2, FMNL3, FMR1, FN1, FN3KRP, FRMD6, FRYL, FSCN1, FSTL1, FTH1, FUBP1, FUS, FXR1, FXR2, G3BP1, G3BP2, G6PD, GALK1, GANAB, GAPDH, GAPVD1, GAR1, GARS1, GART, GATAD2B, GATM, GBE1, GBP1, GCLM, GCN1, GDI1, GDI2, GEMIN4, GEMIN5, GFPT1, GGCT, GIPC1, GIT1, GJA1, GLIPR2, GLO1, GLRX3, GLTP, GLUD1, GMFB, GMPPA, GMPS, GNA11, GNA13, GNAI1, GNAI2, GNAI3, GNAO1, GNAQ, GNAS, GNB1, GNB2, GNB4, GNG10, GNG12, GNG2, GNG5, GNL1, GNPDA1, GOLGA3, GOLGA6L1, GOLGA7, GOLGB1, GOLPH3, GOT1, GOT2, GPC1, GPI, GPRC5A, GPRC5B, GPS1, GRB2, GREM1, GRHPR, GSDMA, GSDME, GSK3B, GSN, GSPT1, GSR, GSS, GSTM2, GSTP1, GTF2I, GTF3C5, GTPBP4, GYG1, GYS1, H1-0, H1-10, H1-2, H1-4, H1-5, H2AC14, H2AZ2, H2BC13, H2BC26, H3C1, H4C1, HADHA, HAL, HARS1, HAT1, HBB, HBS1L, HCFC1, HDAC2, HDGF, HDLBP, HEBP1, HECTD3, HECTD4, HERC1, HERC2, HERC4, HFE, HGS, HIF1AN, HINT1, HINT3, HIP1, HK1, HLA-A, HLA-B, HLA-C, HM13, HMGB1, HMGCS1, HMOX1, HMOX2, HNRNPA0, HNRNPA1, HNRNPA2B1, HNRNPA3, HNRNPAB, HNRNPC, HNRNPD, HNRNPDL, HNRNPF, HNRNPH1, HNRNPH2, HNRNPH3, HNRNPK, HNRNPL, HNRNPM, HNRNPR, HNRNPU, HNRNPUL1, HNRNPUL2, HOOK3, HP, HP1BP3, HPRT1, HRAS, HRNR, HSD17B10, HSD17B4, HSP90AA1, HSP90AB1, HSP90B1, HSPA1B, HSPA4, HSPA5, HSPA6, HSPA8, HSPA9, HSPB1, HSPD1, HSPE1, HSPG2, HSPH1, HUWE1, HYOU1, IARS1, ICAM1, IDH1, IDI1, IFI16, IGF2BP2, IGFBP7, IGSF8, IKBIP, IKBKB, IKBKG, IL1A, IL36G, ILF2, ILF3, ILK, IMMT, IMPDH2, INF2, IPO4, IPO5, IPO7, IPO8, IPO9, IQGAP1, IQGAP3, IST1, ITGA2, ITGA3, ITGA5, ITGA6, ITGAV, ITGB1, ITGB3, ITGB4, ITSN1, JAK1, JAKMIP1, JCHAIN, JUN, JUP, KALRN, KANK2, KATNAL2, KCTD10, KHDRBS1, KHSRP, KIF11, KIF14, KIF20A, KIF21A, KIF23, KIF3A, KIF4A, KIF5B, KIF5C, KIFBP, KIRREL1, KLC1, KLC2, KLK7, KMT2C, KPLCE, KPNA2, KPNA3, KPNA6, KPNB1, KPRP, KRAS, KTN1, L1CAM, LAMA5, LAMB1, LAMC1, LAMP1, LAMTOR1, LANCL1, LAP3, LARP1, LARP4, LARP7, LARS1, LASP1, LDHA, LDHB, LEFTY2, LENG9, LETM1, LGALS1, LGALS3BP, LGALS7, LGALS8, LIG1, LIMS1, LIN7C, LLGL1, LLGL2, LMAN2, LMNA, LMNB1, LMNB2, LORICRIN, LOXL2, LPP, LRP1, LRPPRC, LRRC1, LRRC47, LRRC57, LRRC59, LRRC8A, LRRFIP1, LRRFIP2, LTA4H, LTF, LUC7L2, LUC7L3, LUZP1, LYAR, LYN, LYZ, M6PR, MAB21L1, MACF1, MACROH2A1, MAD1L1, MAEA, MAGED2, MAGOHB, MAP1B, MAP2K1, MAP4, MAP4K4, MAP7D1, MAPK1, MAPK3, MAPRE1, MAPRE2, MARCKS, MARCKSL1, MARS1, MAT2A, MAT2B, MATR3, MBOAT7, MCM2, MCM3, MCM4, MCM5, MCM6, MCM7, MDH1, MDH2, MELTF, METAP2, METTL25, MFGE8, MIEN1, MIF, MINK1, MME, MMP1, MMP24OS, MOB1A, MOB4, MOV10, MOXD1, MPP1, MPRIP, MPZL1, MRE11, MRGBP, MRTO4, MSH2, MSH6, MSN, MTA2, MTHFD1, MTPN, MTREX, MVK, MVP, MXRA7, MYH10, MYH11, MYH14, MYH15, MYH6, MYH8, MYH9, MYL12A, MYL6, MYLK, MYO10, MYO18A, MYO1B, MYO1C, MYO1D, MYO1E, MYO6, MYO9A, MYO9B, MYOF, NAA15, NAA35, NACA, NAGK, NAMPT, NANS, NAP1L1, NAP1L4, NAPA, NAPG, NARS1, NASP, NCAM1, NCAPD2, NCAPG, NCAPH, NCBP1, NCCRP1, NCKAP1, NDRG3, NECTIN2, NEDD4, NEMF, NEXN, NFKBIE, NHERF1, NHERF2, NIBAN1, NIBAN2, NID1, NME2, NMT1, NONO, NOP2, NOP56, NOP58, NOTCH2, NPEPPS, NPLOC4, NPM1, NPTN, NQO1, NRBP1, NRP1, NSF, NSFL1C, NSUN2, NT5E, NTMT1, NUBP1, NUCB2, NUCLEOLIN, NUDC, NUDCD2, NUMA1, NUP93, NXF1, ODF2, OGA, OGFR, OGT, OLA1, OPA1, OPTN, OSBP, OTUB1, OVCH1, OXCT1, P4HA2, P4HB, PA2G4, PABPC1, PABPN1, PACSIN2, PACSIN3, PAFAH1B1, PAFAH1B3, PAICS, PAK2, PALM2AKAP2, PANK2, PAPSS1, PAPSS2, PARK7, PARP1, PARP4, PARVA, PAWR, PCBP1, PCBP2, PCDHB12, PCID2, PCLO, PCMT1, PCNA, PCNP, PDAP1, PDCD5, PDCD6, PDCD6IP, PDE4DIP, PDE6C, PDGFRB, PDIA3, PDIA4, PDIA6, PDLIM1, PDLIM5, PDLIM7, PDS5A, PEBP1, PEG10, PEPD, PFAS, PFDN2, PFKL, PFKM, PFKP, PFN1, PFN2, PGAM1, PGD, PGK1, PGLS, PGM1, PGM2, PGM3, PGP, PGRMC2, PHACTR4, PHB1, PHB2, PHF5A, PHF6, PHGDH, PI4K2A, PI4KA, PICALM, PIGR, PIK3R4, PIN1, PIP, PIP4K2A, PITPNB, PKM, PKN2, PKP2, PLAA, PLAUR, PLBD1, PLCB3, PLCD3, PLCG1, PLCH1, PLEC, PLEKHA5, PLEKHO2, PLIN3, PLP2, PLS3, PLSCR1, PLSCR3, PLXNA1, PLXNB2, PNKP, PNMA2, PNP, PODXL, POF1B, POLA1, POLR1C, POLR2A, POLR2B, POLR2C, POLR2H, PPA1, PPFIBP1, PPIA, PPIB, PPIL4, PPL, PPM1B, PPM1E, PPM1G, PPM1H, PPME1, PPP1CA, PPP1CB, PPP1CC, PPP1R12A, PPP1R7, PPP2CA, PPP2R1A, PPP2R1B, PPP2R2A, PPP2R5E, PPP3CA, PPP5C, PPP6R2, PPP6R3, PRDX1, PRDX2, PRDX5, PRDX6, PREP, PRIM2, PRKAA1, PRKACB, PRKAR1A, PRKAR2A, PRKCA, PRKCD, PRKCSH, PRKDC, PRMT1, PRPF19, PRPF31, PRPF4, PRPF6, PRPF8, PRPS1, PRPS2, PRPSAP1, PRSS1, PRSS23, PRSS3, PSAP, PSAT1, PSEN1, PSIP1, PSMA1, PSMA2, PSMA3, PSMA4, PSMA5, PSMA6, PSMA7, PSMB1, PSMB2, PSMB3, PSMB4, PSMB5, PSMB6, PSMB7, PSMB8, PSMB9, PSMC1, PSMC2, PSMC3, PSMC4, PSMC5, PSMC6, PSMD1, PSMD10, PSMD11, PSMD12, PSMD13, PSMD14, PSMD2, PSMD3, PSMD4, PSMD5, PSMD6, PSMD7, PSMD8, PSMD9, PSME1, PSME2, PSME3, PSMF1, PSPC1, PTBP1, PTGES3, PTGR1, PTK7, PTPN12, PTPRA, PTTG1IP, PTX3, PUF60, PXDN, PXN, PYGB, PYGL, QARS1, QKI, QSOX1, RAB10, RAB11B, RAB11FIP5, RAB12, RAB13, RAB14, RAB18, RAB1A, RAB1B, RAB21, RAB22A, RAB23, RAB2A, RAB32, RAB34, RAB35, RAB3B, RAB5A, RAB5B, RAB5C, RAB6A, RAB7A, RAB8A, RAB8B, RAB9A, RABEP2, RABGAP1, RAC1, RACGAP1, RACK1, RAD21, RAD23B, RAD50, RAI14, RALA, RALB, RALY, RAN, RANBP1, RANBP2, RANBP6, RANGAP1, RAP1A, RAP1B, RAP1GDS1, RAP2B, RARS1, RASA1, RASSF2, RB1, RBBP4, RBBP7, RBM14, RBM28, RBM39, RBM8A, RBMX, RBX1, RCC1, RCC2, RDX, RECQL, REEP5, RELA, RFC1, RFC2, RFC3, RFC4, RFTN1, RHEB, RHOA, RHOB, RHOG, RIC8A, RICTOR, RIMOC1, RIPK1, RND3, RNF17, RNF20, RNF213, RNH1, RNPEP, ROCK1, ROCK2, RP2, RPA1, RPL10, RPL10A, RPL11, RPL12, RPL13, RPL13A, RPL14, RPL15, RPL17, RPL18, RPL18A, RPL19, RPL21, RPL22, RPL23, RPL23A, RPL24, RPL26, RPL27, RPL27A, RPL28, RPL29, RPL3, RPL30, RPL31, RPL32, RPL34, RPL35, RPL35A, RPL36, RPL36AL, RPL37A, RPL38, RPL4, RPL5, RPL6, RPL7, RPL7A, RPL8, RPL9, RPLP0, RPLP1, RPLP2, RPN1, RPN2, RPRD1B, RPS10, RPS11, RPS12, RPS13, RPS14, RPS15, RPS15A, RPS16, RPS17, RPS18, RPS19, RPS2, RPS20, RPS21, RPS23, RPS24, RPS25, RPS26, RPS27, RPS27A, RPS27L, RPS3, RPS3A, RPS4X, RPS5, RPS6, RPS6KA3, RPS7, RPS8, RPS9, RPSA, RRAS, RRAS2, RRBP1, RSL1D1, RSRC2, RSU1, RTCB, RTN3, RTN4, RUVBL1, RUVBL2, S100A10, S100A11, S100A13, S100A14, S100A16, S100A6, S100A7, S100A8, S100A9, SAFB, SAMD9, SAMHD1, SAR1B, SARS1, SART1, SART3, SBSN, SCAMP1, SCAMP2, SCAMP3, SCAMP4, SCARB2, SCRN1, SCYL1, SDC4, SDCBP, SDHA, SEC13, SEC22B, SEC23A, SEC31A, SEPTIN11, SEPTIN2, SEPTIN7, SEPTIN8, SEPTIN9, SERBP1, SERINC1, SERPINA1, SERPINB12, SERPINB3, SERPINB6, SERPINE1, SERPINH1, SESN2, SET, SF1, SF3A1, SF3A3, SF3B1, SF3B2, SF3B3, SF3B6, SFN, SFPQ, SFRP1, SGTA, SH2D4A, SH3BGRL, SH3BGRL3, SH3BP4, SH3GL1, SHMT1, SHMT2, SKIC8, SKP1, SLC12A2, SLC16A1, SLC16A3, SLC1A4, SLC1A5, SLC25A5, SLC29A1, SLC2A1, SLC30A1, SLC31A1, SLC38A2, SLC39A14, SLC3A2, SLC44A1, SLC44A2, SLC5A3, SLC7A1, SLC7A11, SLC7A5, SLIT2, SLK, SLPI, SLURP1, SMARCA4, SMARCA5, SMARCB1, SMARCC1, SMARCC2, SMARCE1, SMC1A, SMC2, SMC3, SMC4, SMCHD1, SMS, SNAP23, SND1, SNRNP200, SNRNP70, SNRPA, SNRPB, SNRPD1, SNRPD2, SNRPD3, SNRPE, SNRPF, SNRPG, SNTB2, SNX1, SNX2, SNX3, SNX4, SNX5, SNX6, SNX9, SOD1, SPAG5, SPAG9, SPARC, SPART, SPATS2, SPATS2L, SPECC1L, SPRR1A, SPRR2E, SPTAN1, SPTBN1, SQSTM1, SRC, SRGAP2, SRGN, SRI, SRM, SRP14, SRP19, SRP54, SRP68, SRP72, SRP9, SRPK1, SRPK2, SRRT, SRSF1, SRSF2, SRSF3, SRSF6, SRSF7, SSB, SSBP1, SSRP1, ST13, STAM2, STAT1, STAT3, STAU1, STIP1, STK10, STK24, STMN1, STOM, STRAP, STUB1, STX1B, STX2, STX3, STX4, STX7, STXBP1, STXBP2, STXBP3, SUB1, SUGT1, SUMO1, SUMO2, SUPT16H, SUPT5H, SURF4, SYNCRIP, SYNGR1, SYNRG, SYPL1, TAGLN, TAGLN2, TALDO1, TANK, TAOK1, TAOK3, TARDBP, TARS1, TAX1BP3, TBC1D10A, TBC1D10B, TBC1D15, TBC1D24, TBCA, TBCB, TBCD, TCEA2, TCP1, TF, TFG, TFRC, TGFB1I1, TGFBI, TGM1, TGM3, THBS1, THBS2, THOP1, TICRR, TJP1, TJP2, TK1, TKT, TLN1, TM9SF2, TMC7, TMED10, TMED2, TMED7, TMED9, TMOD3, TMPO, TMSB10, TMSB4X, TNC, TNFRSF10B, TNFSF4, TNPO1, TNPO3, TOMM22, TOMM34, TOP1, TOP2A, TOR1AIP1, TP53, TP53BP1, TPD52L2, TPI1, TPM1, TPM2, TPM3, TPM4, TPP2, TPT1, TRA2B, TRIM25, TRIM28, TRIM56, TRIO, TRIOBP, TRIP12, TRIP13, TRIP6, TSG101, TSLIG3A, TSLIG3B, TSPAN14, TSPAN15, TSPAN5, TSPAN6, TSPAN9, TTN, TTYH3, TUBA1B, TUBA1C, TUBB, TUBB2A, TUBB3, TUBB4B, TUBB6, TUBB8, TUBG2, TUBGCP2, TUBGCP3, TUFM, TWF1, TWF2, TXN, TXNDC17, TXNDC5, TXNL1, TXNRD1, TYMS, U2AF1, U2AF2, UAP1, UBA1, UBA2, UBA6, UBE2M, UBE2N, UBE2S, UBE2V1, UBE2Z, UBE3C, UBR4, UBXN1, UCHL1, UCHL3, UFD1, UGDH, UGP2, UMPS, UNC45A, UPF1, UROD, USO1, USP14, USP39, USP5, USP7, USP9X, UTRN, VAMP3, VAMP5, VAPA, VAPB, VARS1, VASP, VAT1, VAT1L, VBP1, VCAN, VCL, VCP, VDAC1, VDAC2, VPS26A, VPS28, VPS35, VPS4B, VPS51, VSIG8, VTA1, VTN, WARS1, WASF2, WDFY1, WDHD1, WDR1, WDR19, WDR44, WDR77, WDR82, WNK1, WNT5B, XPO1, XPO7, XPOT, XRCC5, XRCC6, YARS1, YBX1, YES1, YKT6, YTHDF2, YWHAB, YWHAE, YWHAG, YWHAH, YWHAQ, YWHAZ, ZC3HAV1, ZDHHC20, ZDHHC5, ZFP91, ZFR, ZW10, ZYX
